Gene lists read by software from the paper's tables and supplementary files (Rummagene). Names were converted to human gene symbols, whatever the organism studied; row order is not kept.

Genes (5): TRH, NR6A1, TBXT, FUT1, POMT1
Column: 12864_2015_2018_MOESM6_ESM.xls-Bb-TCS_Domains

Paper: PMC4603909
